Paper: PMC11664540
Gene lists read by software from the paper's tables and supplementary files (Rummagene). Names were converted to human gene symbols, whatever the organism studied; row order is not kept.

Column: PHY2-12-e70160-s001.docx-1-Human
Genes (5): SREBF1 FASN ZBTB7B HMGCS2 SCD
